Gene lists read by software from the paper's tables and supplementary files (Rummagene). Names were converted to human gene symbols, whatever the organism studied; row order is not kept.

Genes (34): GNA11, GNA12, GNA13, GNA14, GNA15, GNAI1, GNAI2, GNAI3, GNAL, GNAO1, GNAQ, GNAS, GNAT1, GNAT2, GNAT3, GNAZ, GNB1, GNB2, GNB3, GNB4, GNB5, GNG10, GNG11, GNG12, GNG13, GNG14, GNG2, GNG3, GNG4, GNG5, GNG7, GNG8, GNGT1, GNGT2
Column: Table_1.xlsx-GNG家族-The_list_of_34_G_protein_family_genes
Caption: protein genes from the HUGO Gene Nomenclature Committee (HGNC) (https://www.genenames.org/), including 34 genes ( **Supplementary Table 1**)  Click here for additional data file

Paper: PMC9950737
